Source: Rummagene, which extracts columns of genes from supplementary tables. Genes are given as human symbols even where the study used another organism, and not in the table's order.

Genes (145): ACSM2B, ADAM10, ADCY7, AKR1B1, AMBRA1, ANGPT4, ARHGAP35, ARMC1, ATAD1, ATXN7, BIN3, C5orf58, CAB39, CCNF, CDC42EP5, CDK5R1, CDKN1A, CDKN2C, CHCT1, CMTM7, CNBD1, COL1A1, CSK, CUL5, CXCR6, DEFB108B, DMRT2, EIF2AK3, ELK4, EPHA2, FAM3B, FAM90A1, FOXD4L4, FRYL, GLYATL2, GOLGA6L9, GOLGA8O, GRIA2, GSTT2, H4C9, HBA1, HLA-DRB5, IFNB1, IFNE, IGFL1, INPPL1, INSL4, IRAK2, KAT6A, KCTD5, KEAP1, KIRREL1, KRTAP11-1, KRTAP4-12, KTN1, L3MBTL3, LATS2, LILRB3, LIM2, LIMS3, LRRN1, LUC7L2, MAP4K4, MAPK9, MGST1, MTHFR, MTHFS, MXI1, MYBL1, NEBL, NF1, NF2, NOTCH2, NRP1, OCM, OR4F5, OTUB1, PALM2AKAP2, PDCD10, PDE6H, PLAAT4, PLCG1, PLEKHA1, POLI, PRKCG, PTEN, PTPN12, PTPN14, PXDN, RB1, RBL1, RFTN1, ROCK2, RPL21, RPP25, SALL1, SCX, SEC11C, SGF29, SH2D4A, SLC30A1, SLC61A1, SLC6A5, SLC7A11, SPATS2, SPDYE2B, SPINK2, SPRED1, SPRED2, SPRY2, STK11, STON1, SUFU, SUPT20H, SUPT7L, TADA1, TADA2B, TAF5L, TAF6L, TAOK1, TBC1D19, TBC1D3, TBC1D4, TMED7-TICAM2, TMEM236, TMEM244, TMEM267, TP53, TP73, TREML4, TSC1, TSC2, TSHZ3, UBE2F, UBE2K, UBE2V1, UBE4A, USP28, VAMP5, ZNF30, ZNF331, ZNF582, ZNF611, ZNF853, ZNF880
Column: 10020_2023_652_MOESM8_ESM.xlsx-Growth-suppressing-genes-Growth-suppressing-genes
Caption: Heat map shows the Top 10 differential genes expressed in TCGA (Additional file **8**)  Additional file 8. A list of DEGs, growth-suppressing-genes and growth-promoting-genes

Genes (1002): A2M, ABCA1, ABCC4, ABHD4, ABI3, ABL1, ACBD3, ACBD5, ACKR3, ACLY, ACTB, ACTG1, ACY3, ADAMTS15, ADCYAP1R1, ADGRG1, AGPAT5, AGT, AHCYL1, AIF1, AKAP19, ALCAM, ALDH1B1, ALDH9A1, ALOX5AP, ALYREF, AMOTL1, AMOTL2, ANGPTL2, ANKFN1, ANKIB1, ANKRD22, ANO6, ANOS1, ANP32B, ANTXR1, ANXA5, ANXA9, APBB1IP, APEX1, APH1A, APLN, APLNR, APMAP, APOBEC3C, APOBR, APOC1, APOE, APOL6, APP, AQP1, AQP4, ARF4, ARF6, ARHGAP12, ARHGAP18, ARHGAP30, ARHGAP31, ARHGAP36, ARHGAP42, ARHGDIB, ARHGEF26, ARHGEF6, ARL8A, ARRDC4, ASCL1, ASF1A, ASF1B, ASIC4, ATF6, ATF7IP, ATP1B2, ATP6V0E1, ATP6V1G1, ATP9A, AURKB, B4GALT1, B4GALT5, BBOX1, BBS10, BCAN, BCHE, BEST3, BIRC5, BMF, BMP2, BMP7, BNIP3L, BPNT2, BTBD17, BTG1, BTG2, C17orf113, C19orf38, C1GALT1C1L, C1QA, C1QB, C1QC, C1QL1, C1QL4, C1orf198, C1orf226, C1orf94, C3, C3AR1, C3orf70, C5orf15, C6orf47, C6orf62, C6orf89, CA12, CACNG4, CADM4, CALCRL, CALR, CALU, CANX, CASK, CAVIN2, CBFB, CBL, CBX5, CBX8, CCDC134, CCDC160, CCDC167, CCDC47, CCDC50, CCDC71, CCDC71L, CCDC80, CCL3, CCL3L1, CCL4, CCL4L2, CCNB2, CCND1, CCND2, CCR1, CD14, CD24, CD300A, CD300C, CD38, CD4, CD44, CD74, CD82, CD84, CD86, CD93, CD99, CDC20, CDC42EP1, CDC42EP4, CDC50A, CDC73, CDCA7, CDH2, CDH20, CDK1, CDKN1B, CDKN2B, CENPB, CENPQ, CFAP418, CFAP97, CH25H, CHI3L2, CHST11, CHST14, CHST3, CHST9, CIB1, CKAP4, CKS2, CLCN3, CLIC4, CMKLR1, CMTM3, CMTM6, CNBP, CNGA3, CNN3, CNPY3, CNTN1, COL8A2, COPG2, CORO1C, CPE, CPNE3, CPVL, CPXM1, CRISPLD1, CRK, CRKL, CRYAB, CSDC2, CSF1, CSF1R, CSF2RA, CSPG4, CSPG5, CSTF2T, CTSO, CTSS, CX3CR1, CXCL16, CXCR4, CXXC4, CYBB, CYTL1, DAD1, DAG1, DCAF12, DCAF7, DCAKD, DCLK2, DCLRE1B, DCX, DDR1, DDX21, DEGS1, DGCR2, DHFR2, DHTKD1, DISP1, DLL1, DLL3, DNAJC3, DNASE2, DNER, DOLK, DPYSL3, DRAXIN, DSCAM, DSEL, DTL, DTX3L, EBI3, ECM2, EDA2R, EDNRA, EDNRB, EEF2, EEPD1, EFCAB14, EFS, EGFR, EGR1, EGR2, EID1, EIF2AK2, EIF3A, EIF4EBP1, EIF4EBP2, ELF1, ELK3, ELOVL5, ENOPH1, EPCIP, ERH, ETS1, ETV1, EVI2B, EYA1, EZH2, EZR, F2R, F2RL1, F5, FAM110B, FAM168A, FAM181B, FAM199X, FAM222A, FANCE, FBP1, FBXO30, FBXW8, FCER1G, FCGBP, FCGR3A, FCHSD2, FERMT1, FGFBP3, FGL2, FHDC1, FIBIN, FJX1, FLVCR2, FOLR2, FOXJ1, FOXM1, FOXN2, FPR1, FPR3, FRMPD3, FYB1, FZD7, GADD45G, GAL3ST4, GALNT1, GALNT13, GALNT15, GANAB, GAS1, GBX2, GCC1, GFAP, GID8, GIMAP8, GINS1, GJA1, GLIPR2, GLTP, GLTPD2, GLUD1, GM2A, GNA13, GNAI3, GNB4, GNL3L, GNS, GOLIM4, GOLM1, GOLPH3, GPC2, GPC4, GPC6, GPKOW, GPM6B, GPR137B, GPR17, GPR183, GPR34, GPR37L1, GPR75, GPSM3, GRHL3, GRID2, GRIK3, GRIK4, GRN, GSPT2, GSX1, GTF3C4, GTF3C6, HADHA, HAPLN1, HAS2, HAVCR2, HCK, HCLS1, HES5, HES6, HEY1, HEY2, HIF1A, HIP1, HIPK2, HK2, HLA-A, HLA-B, HLA-C, HLA-DOA, HLA-DPB1, HLA-DQA2, HLA-DRA, HLA-DRB1, HLA-DRB5, HLA-E, HMGN4, HMOX1, HMX1, HNMT, HNRNPA0, HNRNPAB, HNRNPF, HNRNPH2, HPGDS, HPSE, HSD17B10, HSPA13, HSPA5, HTATSF1, HTRA1, ID1, ID3, ID4, IFIT2, IFIT3, IFIT5, IFNAR1, IFNGR1, IFT70A, IGFBP5, IGFBP7, IGFBPL1, IGSF6, IL13RA1, IL17RD, IL33, IL3RA, IL6ST, ILF2, IMPDH2, INAFM2, IPMK, IPO7, IRF8, IRX1, IRX2, IRX3, ITGAV, ITGB2, ITGB8, ITM2A, ITPR2, ITPRIPL2, JADE3, JAK1, JAM2, JUN, KAT2B, KCND2, KCNJ10, KCNJ16, KCNJ5, KCNN3, KCNQ1, KCTD11, KCTD12, KCTD20, KCTD3, KCTD5, KDELR2, KHDRBS1, KIF11, KIF18B, KIF4A, KIF7, KIFC1, KIRREL1, KLF12, KLF15, KLHDC8A, KLHL13, KLHL9, KLRC2, KRCC1, LAMP2, LAPTM4A, LAPTM4B, LAPTM5, LBR, LCP1, LDLRAD3, LFNG, LGALS3BP, LHFPL3, LHFPL6, LIFR, LILRB4, LIMA1, LIX1, LIX1L, LMAN2, LMNB1, LPAR5, LPL, LRIG1, LRP10, LRP5, LRRC17, LRRC25, LRRC55, LRRC58, LRRC8A, LRRN1, LSM2, LUZP2, LY86, LY96, MAFB, MAGEF1, MAGEH1, MAGT1, MAML2, MANEA, MAPRE1, MARCKS, MARCKSL1, MASP1, MAVS, MCL1, MCM2, MCM3, MDFI, MED13, MEX3A, MFAP4, MFNG, MIB1, MIDN, MKI67, MLC1, MMGT1, MMP14, MMP15, MMP16, MMP2, MNDA, MOB3B, MPEG1, MRC1, MRPL14, MS4A4A, MS4A7, MSI1, MSR1, MSTN, MT2A, MTCL2, MTDH, MTHFD2, MTPN, MYBL2, MYC, MYCL, MYCN, MYH7, MYT1, N4BP2, NAGA, NAGLU, NCAN, NCF2, NCF4, NCKAP1L, NCOA4, NCOA5, NEDD1, NES, NFAM1, NFIA, NFIB, NFIX, NGFR, NHSL1, NID1, NIFK, NKAIN4, NKD1, NKX2-2, NLGN1, NLGN3, NMB, NOG, NOTCH1, NRAS, NRROS, NTN1, NUCKS1, NUDT11, NUSAP1, NXPH1, NXT1, NXT2, ODC1, OGFRL1, OLFM2, OLFML3, OLIG1, OLIG2, OLR1, OPHN1, OPN1SW, OSBPL11, OSGIN2, OTULINL, P2RY12, P2RY13, P4HA1, PABPC1, PABPC5, PAG1, PAK2, PALD1, PANX1, PAPSS1, PARD3B, PARP4, PATL1, PATZ1, PBK, PBXIP1, PCDH17, PCDHB10, PCDHB16, PCDHB2, PCDHB9, PCNA, PDCL, PDGFRA, PDIA4, PDLIM5, PEA15, PELI1, PELI2, PEX12, PFN1, PGRMC1, PHKG1, PHLDA1, PHLPP1, PID1, PIGM, PIGT, PIK3AP1, PIMREG, PKN1, PLAU, PLEK, PLEKHA4, PLEKHF2, PLIN3, PLPP4, PLPPR1, PLTP, PLVAP, PLXDC2, PMP2, PMVK, PNMA1, PODXL2, POFUT1, POLA1, POLDIP3, POLH, POU3F2, POU3F3, POU3F4, PPIF, PPIL1, PPP1CB, PPP1R10, PPP1R15B, PPT1, PRDX4, PRELID3B, PRKX, PRLHR, PROCR, PROX1, PRPF6, PRPS1, PRR11, PRRX1, PRSS35, PRTFDC1, PSAP, PSAT1, PSKH1, PTAFR, PTGS1, PTN, PTPN11, PTPRZ1, PTTG1IP, PXDC1, PYCR1, PYGB, PYGO1, QSER1, RAB10, RAB14, RAB20, RAB29, RAB31, RAB39A, RAB41, RAB7A, RAB8B, RAC1, RALA, RAMP1, RAP2A, RAP2B, RASL12, RASSF2, RB1, RBBP9, RBL1, RBM43, RCBTB2, RCC2, RCOR2, RDX, REEP3, RFTN2, RFX7, RGCC, RGS10, RHOA, RHOB, RHOG, RHOU, RIMOC1, RIN2, RIPK2, RMI1, RNASE6, RND2, RNF122, RNF139, RNF180, RNF20, RNF5, RP2, RPE65, RPL36AL, RPN1, RPN2, RPRM, RPS12, RPS4X, RRAGA, RRAGD, RRM2, RRP9, RSU1, RTL6, RTP4, S100A10, S100A11, S100A6, S1PR2, SALL1, SALL2, SAMD8, SAMD9, SAMHD1, SAMSN1, SAPCD2, SASH3, SBDS, SCARA3, SCARB2, SCCPDH, SCD, SCD5, SCG3, SCRG1, SDC3, SDE2, SEC23B, SEC61A1, SELENON, SELL, SELPLG, SEMA3D, SEMA5A, SERINC1, SERINC5, SERPINE1, SEZ6L, SF3B4, SF3B5, SFRP2, SFRP4, SFT2D2, SGCB, SH3BGRL, SH3PXD2B, SHD, SIGLEC10, SIGLEC14, SIGLEC8, SINHCAF, SIX1, SLC15A2, SLC16A1, SLC16A2, SLC16A4, SLC16A9, SLC1A5, SLC24A3, SLC25A1, SLC35B2, SLC35F2, SLC39A6, SLC39A7, SLC40A1, SLC4A4, SLC51B, SLC6A9, SLC71A2, SLC7A1, SMAD5, SMAD9, SMARCA1, SMC1A, SMC2, SMC3, SMO, SMOC1, SMU1, SNRPB, SNX18, SOAT1, SOCS6, SOWAHC, SOX11, SOX2, SOX21, SOX3, SOX4, SOX6, SOX8, SOX9, SP2, SPARC, SPARCL1, SPC25, SPI1, SPINK8, SPON1, SPP1, SPSB1, SPSB4, SPTSSA, SRBD1, SRGN, SRPX, SRPX2, STAG2, STARD7, STC2, STK17B, STK32A, STON1, SULF2, SULT1C4, SURF4, SUSD3, SYCE2, SYK, SYPL1, SYT11, SYT6, SYTL4, TAF7, TAF9B, TAGAP, TCEAL8, TCEAL9, TCF12, TCF19, TCF7L1, TEAD1, TEKTIP1, TENT5A, TGFBR1, TGFBR2, TGIF2, THBS2, THSD7A, TIMP2, TIMP4, TIPE2, TJP2, TLR2, TLR4, TLR7, TM9SF2, TM9SF3, TMCC3, TMED10, TMED2, TMED7, TMEM100, TMEM102, TMEM106B, TMEM119, TMEM123, TMEM167A, TMEM209, TMEM255A, TMEM47, TMEM86A, TMEM97, TMSB15A, TMT1A, TMT1B, TMX1, TNC, TNF, TNFRSF12A, TNFRSF19, TNFRSF1B, TNFRSF21, TNKS2, TNPO1, TNPO3, TNR, TOB2, TOP1, TOP2A, TOX3, TP53, TP53INP1, TPX2, TRAM1, TREM2, TRIM67, TRMT5, TSKU, TSPAN11, TSPAN12, TSPAN6, TSTD3P, TUBA1A, TUBB, TUFM, TWNK, TWSG1, TXNIP, TYROBP, UBE2C, UBE2H, UBE2J1, UBE2R2, UBL3, UBTD2, UCP2, UFL1, UGT8, UHRF1, USP38, UST, VAMP8, VANGL2, VAT1, VAT1L, VAX2, VCAM1, VCAN, VEPH1, VEZF1, VMA21, VSIG4, WAS, WASF2, WASL, WBP1L, WDR5B, WLS, WNK3, WNT5A, WSCD1, XRN2, YBX1, YES1, YJU2, YTHDF1, ZBED1, ZBED3, ZBTB10, ZBTB12, ZBTB33, ZBTB5, ZBTB6, ZC3H12C, ZC3HAV1, ZCCHC24, ZDHHC15, ZDHHC22, ZEB1, ZFP3, ZFP36L2, ZHX2, ZKSCAN8, ZMYND15, ZNF107, ZNF22, ZNF24, ZNF260, ZNF275, ZNF300, ZNF311, ZNF354C, ZNF367, ZNF486, ZNF501, ZNF502, ZNF572, ZNF669, ZNF670, ZNF711, ZNF844, ZNF92
Column: 10020_2023_652_MOESM8_ESM.xlsx-Growth-promoting-genes-Up-regulation_genes
Caption: Heat map shows the Top 10 differential genes expressed in TCGA (Additional file **8**)  Additional file 8. A list of DEGs, growth-suppressing-genes and growth-promoting-genes

Genes (19): ACTG1, ATF7IP, BIRC5, CBFB, DAD1, GTF3C4, ITGAV, MRPL14, NFIX, PPP1CB, PPP1R10, PPP1R15B, SMAD9, SOX9, TAF7, TNPO1, TOP2A, TRMT5, XRN2
Column: 10020_2023_652_MOESM1_ESM.docx-0-Genes
Caption: 3: Fig. S2. With the aid of the Lasso regression model, a sum of **1**  Additional file 1: Table S1. The coefficients of each risk gene

Paper: PMC10183247 (part 2 of 2)
